Source: Rummagene, which extracts columns of genes from supplementary tables. Genes are given as human symbols even where the study used another organism, and not in the table's order.

Genes (204): IKZF1, NXT2, SQOR, XPC, RPN2, NINJ2, SELL, HTRA2, TMEM164, DYNLRB1, MTHFD1, PPP1R11, GRK6, GFUS, BABAM1, NDUFA3, SELPLG, FNBP1, TRAF3IP3, HSD17B4, DECR1, TMEM165, RAC2, LCP2, BCCIP, FBXO9, CD300A, UROS, GSTO1, EFCAB14, VPS26C, EIF2AK1, ATG4A, FKBP4, PPT1, AGPAT1, IL2RG, ATP5IF1, TEX2, ADD1, WNK1, DNAJC13, LIPA, PSMD4, DAD1, PRUNE1, ADCY7, TCEA1, RALBP1, DCAF6, MYO1F, UNC50, LAMP2, CETN2, VPS35L, RXRA, DPP3, RAD23A, AP2B1, MAT2B, APMAP, NCOA1, RETREG2, DPEP2, HAGH, BSCL2, CKLF, CEP63, THYN1, TALDO1, SAMM50, GLB1, TOX, TRPV2, MANF, CUL4A, UBAC1, ATP6V0E1, MLC1, ALAD, ATRAID, PGK1, RPIA, COQ9, TADA3, ACTR10, COTL1, TAOK3, TBC1D31, TXNL4A, TNFAIP8, TYROBP, RAP1GDS1, AKR1C3, MED16, GABARAPL2, UBE4A, MDFIC, WDR45, TRAK2, PLXNC1, BIN2, CDC16, RPA1, NQO2, CD47, RABGGTA, ANKRD27, PRPSAP2, CRTC3, HIGD1A, SURF1, PCMT1, NDUFB8, LY96, VDAC3, UQCR11, NDUFS7, ABCC10, RNF167, DCXR, TMX1, CAT, PRKCQ, CCL5, PSD4, PLGRKT, DENND2D, PITRM1, PDIA4, LRBA, TTC31, FIS1, SLA, CNP, RHOT1, UROD, IQGAP2, MFSD1, BSG, HMBS, GNS, NBR1, WARS1, MAPKAPK3, TFDP1, ITGB2, TPGS2, RITA1, HSDL2, ASH2L, C5orf22, ZMYND11, M6PR, WBP2, CLCN3, DZIP3, RBL2, CTSW, ATP6AP2, ARHGEF3, PRMT2, RNF5, USO1, SNCA, BCL2L13, ITGAM, TMED10, HAX1, RSU1, PIP4K2A, BLVRB, CASP6, S100A6, TLN1, GHITM, DPM2, GSTK1, FCER1G, ARPC1B, MSRB1, CCS, LARP1, ITGAL, IDS, OAZ1, NRDC, NIF3L1, WDTC1, ADA2, TUBG1, RAB6A, SEC11A, CD8B, DCAF11, ETFB, ECI2, TPP1, NFE2, LAGE3, CTSC, CFP, RNF13, MSRB2
Column: Table_1.xlsx-Table_S2-Unnamed_1; Table_1.xlsx-Table_S5-Unnamed_1; Table_1.xlsx-Table_S6-Unnamed_1
Caption: expression data of eight independent pediatric B-ALL patient cohorts from public resource (Supplementary Table **S1**)  Click here for additional data file

Genes (23): GRK6, SAMM50, ZMYND11, CLCN3, TRAK2, GLB1, NBR1, ARPC1B, DCAF11, SELL, ADA2, RBL2, ALAD, CAT, EIF2AK1, TALDO1, FIS1, FBXO9, TPP1, RPA1, GABARAPL2, BIN2, PRMT2
Column: Table_1.xlsx-Table_S3-Unnamed_1
Caption: expression data of eight independent pediatric B-ALL patient cohorts from public resource (Supplementary Table **S1**)  Click here for additional data file

Genes (11): RBL2, RXRA, NFE2, TCEA1, NCOA1, TFDP1, TOX, RAC2, MED16, PRMT2, IKZF1
Column: Table_1.xlsx-Table_S8-Unnamed_1
Caption: expression data of eight independent pediatric B-ALL patient cohorts from public resource (Supplementary Table **S1**)  Click here for additional data file

Genes (12): RBL2, PRMT2, NCOA1, PIP4K2A, TOX, TFDP1, RXRA, RAC2, NFE2, IKZF1, TCEA1, MED16
Column: Table_1.xlsx-Table_S9-Unnamed_1
Caption: expression data of eight independent pediatric B-ALL patient cohorts from public resource (Supplementary Table **S1**)  Click here for additional data file

Paper: PMC6341070
